Paper: PMC10837494
Source: Rummagene, which extracts columns of genes from supplementary tables. Genes are given as human symbols even where the study used another organism, and not in the table's order.

Column: mmc3.xls-diff-gene
Genes (476): ADAM12, COL16A1, GGT5, S100A7, COL6A1, VEGFD, C1QTNF3, CPXM1, TIMP2, PLPP4, CRISPLD1, HMCN1, EMILIN1, PRG4, FBN1, REP15, MARCO, THBS4, ECM2, ANKRD34C, LILRA4, KCNN3, POU2AF2, ANGPTL2, ESRRG, ADAMTS16, MAS1L, CORIN, LZTS1, NNMT, BHLHE22, CSDC2, ABCA9, TWIST1, CD274, SPARC, GFPT2, MMP13, ZNF469, SPRR2F, VGLL3, SLC9A4, ADCYAP1R1, MXRA8, SLC17A7, ABCC9, KRT15, ADGRA2, COL12A1, LYVE1, NGFR, FN1, TMPRSS11B, THBS1, LRRC15, DACT1, DPYS, CWH43, ISLR2, FBLN2, TMEM119, PAX9, CAPN9, SLIT3, PSG1, PDPN, DHH, GLI2, LUM, MSC, LOX, SSC5D, REM1, CRISP3, C7, C1R, NPR1, GASK1A, NID2, LSAMP, THBS2, WFDC8, RORB, CCDC80, FAM180B, MUC5AC, CLCA4, FMO1, TRARG1, MYBPH, NR2E1, GLP2R, RNASE3, ITGBL1, DEFB4A, GPR68, LMOD2, LAMA2, GLI1, SPRR2E, PTGIS, NDST4, CFD, PDGFRL, MPO, NOG, IL36RN, B3GNT6, CD300LG, TP53AIP1, SYNDIG1, PI16, IGFBP5, ITGA11, CCN1, COL1A2, SLC5A5, ADRA1B, GDF6, COL8A1, CCL13, FCRLB, MRGPRE, PTF1A, COL5A1, NKX3-2, DYNAP, CCL20, CHRDL2, SIRPB2, P3H3, SPMIP11, FOXS1, EBF2, COLEC12, NPR3, DUOX1, DDR2, KRTDAP, SUSD5, OLFML2B, MUC22, TXNDC8, MUC21, SULF1, C11orf86, VSTM2L, MFAP5, P2RY8, LRRC17, ZNF521, HTR3B, PRSS1, GAS1, CILP, PEG3, TIMP3, BPIFB1, SLC5A8, TSPAN9, BOC, VSTM4, SERPINB4, AKR1B15, ZBED2, PTGDR, NLGN4Y, IGSF10, GUCY1A1, GLI3, CYP1B1, ST6GAL2, WFDC5, IL17C, LHFPL6, RPL17-C18orf32, LRRN4CL, CORO2B, LGALS7, NRK, FSTL1, GDF9, ABI3BP, UGT1A7, SRPX, EFEMP1, AKR1B10, CCN5, PCSK1, TMEM130, KCND2, PRICKLE1, ADAMTS12, CRNN, LPAR3, P4HA3, COL5A2, CCL21, CTSK, MMP2, MMP19, COL6A2, NTM, TEX35, LRRC32, ISM1, NPY5R, OCA2, LRRC18, PODNL1, CLEC11A, BGN, KIAA1755, KERA, IL17F, KRT13, MMP16, SORCS2, AEBP1, IGFN1, CCL23, SERPINE1, SERPINB3, COL26A1, SPAG17, TRABD2B, GPR21, LGALS9C, FSIP2, QRSL1, HS3ST2, NANOGNB, FOXC2, IL22, TGM3, SERPINF1, CYP4B1, HIC1, PCDHGA12, TENM3, COL18A1, TENM4, DUOXA2, C5orf46, CDH11, PRND, SOSTDC1, ADIPOQ, NPY1R, FOXN1, FAP, BRDT, PCDHGA3, SACK1C, TNXB, NTNG2, CACNA1G, COL5A3, BNC2, XIRP1, GREM1, FAM180A, ABCA6, PNMA8B, HAS1, EXD1, ABCA8, CD79B, SNED1, PTGER3, CADM3, ARSI, STOML3, ISLR, CTHRC1, NELL1, C6orf58, CPZ, FER1L6, COL8A2, HAL, SHISAL2B, GLT8D2, MEDAG, SPRR3, CTSG, FABP4, MAFB, AQP6, GPIHBP1, WNT2, MEOX2, LRRN2, FGF7, TWIST2, SPON1, EN1, ANOS1, MMP11, BNIPL, SCNN1G, AMBN, UNC5D, IL36G, TMPRSS11A, SPINK7, MMP14, ENTPD3, COL14A1, SCGB2A1, MUC19, CERCAM, LGALS9B, MMP23B, KRT78, PTCH2, NPIPA7, NRG4, CILP2, GSTA3, ELN, DCN, PLPPR4, DAPL1, GXYLT2, PCOLCE, OGN, ADH7, HSD11B1, FAM177B, GALNT15, TRIM40, RSPO3, SNAI2, SULT1C3, TMEM212, CMA1, SCARF2, IBSP, EFEMP2, PRR4, PTGFR, ZNF683, SLC22A9, SPINK4, SERPING1, PRSS2, CIMAP2, RPTN, TAFA5, HS3ST3A1, SIGLEC1, SLIT2, INHBA, CBLN4, ALDH1A3, CHRDL1, CCDC83, PDGFRB, GUCA1A, SERTM2, HHIPL2, TMEM225, IGLON5, CCN4, CEACAM20, BICC1, FIBIN, EVC, LY6G6C, EBF1, REG3A, SFRP1, PLXDC2, F13A1, NAV3, KLRF2, TCF23, TNFAIP6, FLRT2, THY1, TCF21, KCNE4, ASPG, PRRX1, ADAMTS2, IGF1, LGALS12, COL6A3, DRGX, PGLYRP3, ELANE, ATP4B, SRPX2, EXOC1L, ADCYAP1, FBLN1, NOX4, FNDC1, CLEC4G, OMD, CLCA1, TSHZ3, SERPINB13, OLFML1, TFF2, COL11A1, HTR2A, PAH, HEYL, CPB2, NRXN2, CST1, IGFL3, LEP, LTBP2, NPTX2, SPRR2A, ADAMTS18, PI3, DOK5, C1QTNF6, DEFB1, COL10A1, KLB, GPC6, DKK2, CALML5, VCX, SPON2, EPYC, TGFB3, POSTN, PAX1, VSIG1, CD248, ANTXR1, REG1A, WFDC12, RBFOX1, MRC2, SFRP2, EPHA3, SFRP4, RELN, TMPRSS11F, DCLK1, SPRR1A, APCDD1L, GAS7, COL3A1, VCAN, SVEP1, GPNMB, BMP8A, SHISA3, FAM43B, CMTM3, CD33, SLC7A2, TFF1, COL1A1, PODN, ADH1B, MAB21L3, WNT2B, MEIS3, MUCL3, IGFBP6, BPI, HTRA3, ALDH3A1, VSTM2A, ADGRF1, C1S, RETN
